Source: Rummagene, which extracts columns of genes from supplementary tables. Genes are given as human symbols even where the study used another organism, and not in the table's order.

Genes (18): BMP4, BMP8A, BMP8B, DHH, GLI1, IHH, PRKACB, PTCH1, SHH, SMO, STK36, WNT1, WNT2B, WNT3, WNT4, WNT5A, WNT5B, WNT9A
Column: CAS-108-877-s008.xlsx-KEGG_Hedgehog_signaling-The_up-regulated_genes_enriched_in_KRAS_VEGF_and_Hedgehog_signaling_pathways_for_validation
Caption: gene sets (Fig. 4a–c). Next, we selected the upregulated genes (log2 fold‐change >1) (Table **S8**)  Table S8. Upregulated genes enriched in KRAS, VEGF, and Hedgehog signaling pathways for validation  Click here for additional data file

Genes (24): AKT1, AKT3, JMJD7-PLA2G4B, MAP2K2, MAPK12, MAPK13, MAPK14, MAPKAPK2, NFAT5, NFATC4, PIK3CA, PIK3CD, PLA2G10, PLA2G1B, PLA2G4B, PPP3CB, PRKCA, PRKCB, RAC2, RAC3, SH2D2A, SHC2, SPHK1, VEGFA
Column: CAS-108-877-s008.xlsx-KEGG_VEGF_signaling-PROBE

Genes (32): ALDH1A3, ANO1, AVL9, CBR4, CD37, CFB, CLEC4A, CXCL10, DCBLD2, DOCK2, EPB41L3, EREG, ETV5, FBXO4, IGFBP3, IL7R, INHBA, ITGB2, ITGBL1, MALL, MAP4K1, PCSK1N, PLAT, PLAU, PTPRR, RGS16, SCG5, SDCCAG8, SOX9, ST6GAL1, TMEM158, TNFRSF1B
Column: CAS-108-877-s008.xlsx-Hallmark_KRASsignaling-PROBE

Genes (18): BOP1, CPEB3, CSTF2, DCAF13, DDX53, DHX34, EIF3C, EZH2, GPATCH4, MAEL, PPARGC1A, RCL1, RDM1, SF3B4, SMG5, SPATS2, TCOF1, WDR4
Column: CAS-108-877-s004.xlsx-Sheet1-P_value_and_hazard_ratio_of_survival-associated_RBPs_genes
Caption: calculating the hazard ratio (2.19; P < 0.001, Cox regression analyses) (Fig. 2a, Table **S4**)  Table S4. P‐values and hazard ratios of survival‐associated RNA‐binding protein genes  Click here for additional data file

Genes (332): AASS, ABCA4, ABI3, ACBD7, ACMSD, ACOT1, ACTA2, ADAM19, ADRB2, AHSG, AKAP19, ANGPTL8, APBB1IP, APLN, APOE, APOM, AQP7, ARHGAP8, ATP1A2, AZU1, BEST4, BMP8A, BTBD16, C11orf71, C16orf86, C19orf73, C19orf81, C1QTNF2, C20orf202, C5, C8orf88, C9orf43, CA7, CABYR, CALHM3, CASKIN1, CATSPERH, CAVIN2, CCBE1, CCDC102B, CCDC148, CCDC158, CCDC166, CCDC74B, CCNI2, CD27, CD274, CD53, CDHR2, CECR2, CFAP77, CHADL, CHRDL1, CIITA, CIMIP2B, CLDN20, CLEC4A, CMTM3, CNRIP1, COL6A2, COL8A1, COLEC10, COX6B2, CP, CPA3, CRLF2, CRYBA1, CST7, CT45A5, CXCL10, CXCL3, CYP2D6, CYP3A7, DCDC2, DCLK1, DCN, DEFA6, DHH, DLC1, DORIP1, DPT, DYNLT4, DYSF, ECSCR, EFCAB6, EIF3C, EIF3CL, ELOVL2, EMILIN2, EPB41L3, EPHA10, ERAS, ERFE, EXOC3L1, FAAH, FAM178B, FAM217A, FAM228B, FAM89A, FBLL1, FBXL22, FCGR2A, FLNC, FMN2, FNDC5, FOXB1, FRMPD4, GABRR2, GAL3ST4, GALNT12, GARIN1B, GBP2, GDF9, GDPD2, GFRA1, GGT7, GJC3, GJD3, GOLGA8Q, GOLGA8R, GPR137B, GPR4, GPSM3, GPX2, GRB14, GREM1, GRHL3, GSDMC, GUCA2B, H1-3, H1-5, H2AC21, H3-5, H3C15, HAPLN2, HAS1, HAVCR1, HBQ1, HES5, HHIPL2, HIGD2B, HLA-DOB, HLF, HOXD10, HSD17B3, HVCN1, IDO1, IDO2, IFI16, IL1A, INHBA, INSYN2B, ITGB2, JMJD7, JSRP1, KCNE2, KCNH5, KCNJ10, KCNRG, KCNS3, KIAA0319, KIAA1549L, KISS1, KLHDC9, KLRB1, KRT81, KRT83, KRTAP2-3, KRTAP5-7, LAG3, LAYN, LDLRAD2, LGALS2, LPAR1, LRRC17, LRRC24, LRRC73, LRRIQ3, LTC4S, LY6G6C, MAGEA8, MAGED1, MALL, MAOA, MASP1, MDH1B, MESP2, MFAP4, MLNR, MMP23B, MMRN2, MORN3, MOXD1, MPIG6B, MRAP2, MRGPRD, MUC17, MUC5AC, MYMK, MYO1D, MYO1H, MYRIP, NACAD, NAGS, NAIP, NAT8, NEURL2, NID1, NIPSNAP3B, NLRP6, NMRK1, NPIPA7, NRL, NT5M, NTN3, OIT3, OPRL1, OR13C9, OR1N1, OR2A1, OR51I1, OR52I1, OR8D1, OVOL3, P2RX2, PADI3, PATL2, PBDC1, PCDH8, PCDHB12, PCSK1N, PCSK4, PDE1C, PDGFRL, PFKFB1, PGLYRP1, PLA2G10, PLA2G1B, PLCB4, PLEKHB1, PNMA8A, POU4F3, PPP1R14A, PRAC1, PRAP1, PRR15L, PRR16, PRRG2, PTGDR2, PTPN13, PTPRN2, RAB3B, RAC2, RASGRF1, RASGRP2, RGPD1, RGPD6, RGS4, RGS5, RNF112, RNF157, RNF212B, ROPN1B, RPS17, RRAD, RSPH4A, SCD5, SDS, SERF1B, SERPINB9, SFRP1, SGCA, SH2D3C, SHISA2, SIX3, SLC18A3, SLC22A13, SLC25A47, SLC38A5, SLC5A10, SLC9A7, SLCO1B1, SMC1B, SMO, SPARC, SRGN, STAC, STAC3, STH, STING1, SUMO4, SYN1, SYNGR4, TAC3, TACR2, TCP10L, TEK, TEKT3, TEX29, TEX38, THY1, TM4SF18, TMC8, TMCO2, TMEM121, TMEM200A, TMEM278, TMEM52, TNFRSF13C, TNFSF13B, TPBGL, TREX2, TRPV2, TSNAXIP1, TTC24, TULP1, TUSC3, UBA7, UROC1, VMO1, VN1R1, VPS37D, WDR38, WDR64, WNT5B, ZDHHC11B, ZHX1-C8orf76, ZNF32, ZNF554, ZNF763, ZNF843, ZP1
Column: CAS-108-877-s005.xlsx-upregulated-The_list_of_differentially_expressed_genes_induced_by_overexpression_of_eIF3c
Caption: samples and found 347 upregulated genes and 195 downregulated genes (|log2 fold‐change| >1) (Table **S5**)  Table S5. Differentially expressed genes induced by overexpression of eIF3c  Click here for additional data file

Genes (185): ACKR5, ADAM21, ALKAL2, ALOX12B, APOL5, ARHGAP30, ARL13A, ARL9, ASAH2, ASCL3, ASPHD2, AZIN2, B3GALT4, BAAT, BGLAP, C10orf62, C11orf16, C11orf91, C11orf96, C16orf90, C16orf96, C1QTNF9B, C2CD4A, C3orf80, C6orf58, C9, C9orf152, CCDC13, CD52, CD79A, CEBPA, CELA2B, CEP295NL, CGB5, CLEC2B, CLN3, CNIH3, CRYBB1, CRYBB2, CSH2, CST2, CTSW, CYP26A1, CYP4Z1, DEGS2, DIRAS3, DNLZ, DQX1, DYNLT2, EIF4EBP3, EPO, F2, FANCD2OS, FBXO47, FNDC11, FOXD1, FOXD4, FOXD4L1, FXYD4, GALNT18, GFI1B, GGTLC2, GHRL, GKN2, GLRA2, GNGT2, GNRH2, GOLGA7B, GOLGA8H, GPR75-ASB3, GRAMD2A, GSG1L2, GYS2, H1-1, H4C11, HBB, HDC, HGFAC, HGH1, HMSD, HOXA6, HOXB8, HS3ST5, HTR2B, HUS1B, IFI30, IFITM5, IFNB1, IL31, INHBC, IRX3, ITGAM, KCNK7, KCNN1, KRT20, KRT33B, KRTAP1-5, KRTAP13-2, LCN15, LCN2, LENEP, LHB, LRRC2, LRRC34, LY96, MDFI, MEIG1, MILR1, MRAP, MYADML2, MYOZ1, NEU2, NEUROG2, NODAL, NTF4, NUTM2A, OR1F1, OR2B6, OR51B2, PDC, PDE6G, PODNL1, POLR2J2, PPP1R27, PRG2, PRORP, QRFP, RANBP3L, RASL10A, RBM44, RBP2, RDH12, RGPD2, ROPN1L, RTP3, RXFP4, SAA1, SACK1E, SCG2, SCUBE2, SERPINC1, SFTA2, SHBG, SHC4, SHE, SLC16A11, SLC16A12, SLC35G6, SLC4A9, SLC5A2, SLX1B, SMIM18, SPINK7, SRL, SYCE3, TAC4, TAL2, TAS2R3, TAS2R46, THEM5, TLE6, TMED6, TMEM204, TMEM210, TMEM40, TMEM74B, TMPRSS7, TNFSF4, TNNI3, TOMM20L, TP53TG5, TSPO2, TXNDC2, UPK2, VCX3B, VSIG2, VSTM1, WBP2NL, ZNF385C, ZNF491, ZNF564, ZNF593, ZNF660, ZNF709, ZSCAN5C
Column: CAS-108-877-s005.xlsx-downregulated-Geneid

Genes (11): BMP8A, DHH, EPB41L3, INHBA, ITGB2, MALL, PCSK1N, PLA2G10, RAC2, SMO, WNT5B
Column: CAS-108-877-s001.docx-0-Identifier
Caption: using the comparative CT method. The primers that were used are listed in Table **S1**  Table S1. Primers of quantitative real‐time PCR used in the study  Click here for additional data file

Genes (91): AFF2, APOBEC2, BARD1, BOP1, CALR3, CELF3, CELF5, CELF6, CPEB1, CSTF2, DARS2, DCAF13, DDX4, DDX53, DHX34, DNMT1, DNMT3B, DQX1, EEF1A2, EIF3C, EIF5A2, ELAVL2, ELAVL3, ENOX1, EPRS1, ESRP1, EXO1, EXOSC4, EZH2, FBLL1, GPATCH4, IGF2BP1, IGF2BP2, IGF2BP3, KHDC1, KHDC1L, LIN28B, LUZP4, MAEL, MEX3A, MKRN3, MRPS21, MSI1, MSI2, MYEF2, NANOS3, NOL3, NOVA1, NOVA2, NPM2, NR0B1, NXF2, PABPC1L, PABPC4L, PCBP3, PCBP4, PEG10, PRIM1, RANBP17, RAVER2, RBM20, RBM24, RDM1, RNASE7, RNASEH2A, RNF17, RPL10L, RPL22L1, RPL36A, RPL39L, RPL8, SF3B4, SMG5, SNRPE, SPATS2, SRRM3, SRRM4, TARBP1, TCOF1, TDRD5, TDRKH, TERT, TRIM71, TTF2, UBAP2L, UNKL, WDR4, YBX2, ZC3H3, ZFR2, ZNF385A
Column: CAS-108-877-s003.xlsx-upregulated-The_list_of_differentially_expressed_RBP_genes
Caption: samples compared with normal samples, whereas 19 RBP genes were downregulated (Fig. 1b, Table **S3**)  Table S3. Differentially expressed RNA‐binding protein genes  Click here for additional data file

Genes (19): AZGP1, CPEB3, LARP1B, MBNL2, NOCT, NSUN6, NXF3, OASL, PPARGC1A, RBM11, RBMS3, RCL1, RIDA, RNASE3, TDRD1, TENT5A, ZFP36, ZFP36L1, ZGPAT
Column: CAS-108-877-s003.xlsx-downregulated-gene

Paper: PMC5448617
